Paper: PMC10829297
Gene lists read by software from the paper's tables and supplementary files (Rummagene). Names were converted to human gene symbols, whatever the organism studied; row order is not kept.

Column: 41065_2023_307_MOESM4_ESM.csv--x
Genes (66): ZFP36L2, LYAR, DNAJB1, ARL4C, KLRB1, PIK3R1, HCST, GZMK, SYNE2, MATK, EMB, CTSW, DUSP2, HSPA5, CLDND1, FYN, HOPX, ZBTB38, IL2RG, CD99, CD8A, CD247, PARP8, CXCR4, KLRG1, CBLB, GBP5, PPP2R5C, PAXX, LIME1, KLRD1, NCR3, CALM1, DDIT4, RORA, SH2D2A, SH2D1A, MTFP1, PRF1, CD8B, GZMH, CST7, KLRK1, RNF125, GZMA, SAMD3, CMC1, GZMM, GNLY, SYNE1, PLAAT4, C12orf75, ERN1, MYBL1, TNFAIP3, IL32, NKG7, PTPRCAP, SEPTIN1, FKBP11, LITAF, CCL5, CD7, ZAP70, SRSF7, CD2

Column: 41065_2023_307_MOESM5_ESM.csv--exposure; 41065_2023_307_MOESM6_ESM.csv--exposure
Genes (51): CST7, CBLB, PIK3R1, GZMM, MATK, HSPA5, CMC1, HOPX, SAMD3, ERN1, KLRD1, CD8A, MYBL1, CD8B, CD7, PRF1, RORA, CLDND1, SH2D2A, CD2, CXCR4, HCST, FYN, C12orf75, ARL4C, MTFP1, GZMH, TNFAIP3, GBP5, SYNE2, KLRB1, CALM1, KLRG1, CTSW, CD247, IL2RG, GZMA, NCR3, RNF125, NKG7, IL32, DNAJB1, PARP8, LITAF, GNLY, PLAAT4, LYAR, GZMK, EMB, FKBP11, SYNE1
